Paper: PMC8627285
Gene lists read by software from the paper's tables and supplementary files (Rummagene). Names were converted to human gene symbols, whatever the organism studied; row order is not kept.

Column: ijgm-14-8737.nxml--mRNA
Caption: and 1434 downregulated (Figure 2C). The crucial DECs, DEGs and DEMs are listed in **Table 1**  Crucial circRNAs, miRNAs and mRNAs in PCOSGeneCASP2FADDPAK3FZD4PEA15TAB2HMGCRMBNL2RBPMS
Genes (9): TPX2 TROAP MTA3 MAGT1 DDX17 ELF2 KIF5B CPSF6 ACTR3

Column: ijgm-14-8737.nxml--Unnamed_10
Caption: and 1434 downregulated (Figure 2C). The crucial DECs, DEGs and DEMs are listed in **Table 1**  Crucial circRNAs, miRNAs and mRNAs in PCOSGeneCASP2FADDPAK3FZD4PEA15TAB2HMGCRMBNL2RBPMS
Genes (9): FZD4 CASP2 FADD MBNL2 PEA15 PAK3 RBPMS TAB2 HMGCR
